Paper: PMC8741763
Source: Rummagene, which extracts columns of genes from supplementary tables. Genes are given as human symbols even where the study used another organism, and not in the table's order.

Column: 41598_2021_4015_MOESM7_ESM.xlsx-CGC-Supp_table_6_List_of_known_driver_genes_used_for_comparison_analysis
Caption: listed by Bailey et al. undefined. and the CGC driver gene list (Supplementary Table **S6**)  Supplementary Table 6
Genes (712): A1CF, ABI1, ABL1, ABL2, ACKR3, ACSL3, ACSL6, ACVR1, ACVR2A, AFDN, AFF1, AFF3, AFF4, AKAP9, AKT1, AKT2, AKT3, ALDH2, ALK, AMER1, ANK1, APC, APOBEC3B, AR, ARAF, ARHGAP26, ARHGAP5, ARHGEF10, ARHGEF10L, ARHGEF12, ARID1A, ARID1B, ARID2, ARNT, ASPSCR1, ASXL1, ASXL2, ATF1, ATIC, ATM, ATP1A1, ATP2B3, ATR, ATRX, AXIN1, AXIN2, B2M, BAP1, BARD1, BAX, BAZ1A, BCL10, BCL11A, BCL11B, BCL2, BCL2L12, BCL3, BCL6, BCL7A, BCL9, BCL9L, BCLAF1, BCOR, BCORL1, BCR, BIRC3, BIRC6, BLM, BMP5, BMPR1A, BRAF, BRCA1, BRCA2, BRD3, BRD4, BRIP1, BTG1, BTK, BUB1B, CACNA1D, CALR, CAMTA1, CANT1, CARD11, CARS1, CASP3, CASP8, CASP9, CBFA2T3, CBFB, CBL, CBLB, CBLC, CCDC6, CCNB1IP1, CCNC, CCND1, CCND2, CCND3, CCNE1, CCR4, CCR7, CD209, CD274, CD28, CD74, CD79A, CD79B, CDC73, CDH1, CDH10, CDH11, CDH17, CDK12, CDK4, CDK6, CDKN1A, CDKN1B, CDKN2A, CDKN2C, CDX2, CEBPA, CEP43, CEP89, CHCHD7, CHD2, CHD4, CHEK2, CHIC2, CHST11, CIC, CIITA, CLIP1, CLP1, CLTC, CLTCL1, CNBD1, CNBP, CNOT3, CNTNAP2, CNTRL, COL1A1, COL2A1, COL3A1, COX6C, CPEB3, CREB1, CREB3L1, CREB3L2, CREBBP, CRLF2, CRNKL1, CRTC1, CRTC3, CSF1R, CSF3R, CSMD3, CTCF, CTNNA2, CTNNB1, CTNND1, CTNND2, CUL3, CUX1, CXCR4, CYLD, CYP2C8, CYSLTR2, DAXX, DCAF12L2, DCC, DCTN1, DDB2, DDIT3, DDR2, DDX10, DDX3X, DDX5, DDX6, DEK, DGCR8, DICER1, DNAJB1, DNM2, DNMT3A, DROSHA, EBF1, ECT2L, EED, EGFR, EIF1AX, EIF3E, EIF4A2, ELF3, ELF4, ELK4, ELL, ELN, EML4, EP300, EPAS1, EPHA3, EPHA7, EPS15, ERBB2, ERBB3, ERBB4, ERC1, ERCC2, ERCC3, ERCC4, ERCC5, ERG, ESR1, ETNK1, ETV1, ETV4, ETV5, ETV6, EWSR1, EXT1, EXT2, EZH2, EZR, FAM131B, FAM135B, FAM47C, FANCA, FANCC, FANCD2, FANCE, FANCF, FANCG, FAS, FAT1, FAT3, FAT4, FBLN2, FBXO11, FBXW7, FCGR2B, FCRL4, FEN1, FES, FEV, FGFR1, FGFR2, FGFR3, FGFR4, FH, FHIT, FIP1L1, FKBP9, FLCN, FLI1, FLNA, FLT3, FLT4, FNBP1, FOXA1, FOXL2, FOXO1, FOXO3, FOXO4, FOXP1, FOXR1, FSTL3, FUBP1, FUS, GAS7, GATA1, GATA2, GATA3, GLI1, GMPS, GNA11, GNAQ, GNAS, GOLGA5, GOPC, GPC3, GPC5, GPHN, GRIN2A, GRM3, H3-3A, H3-3B, H3C2, H4C9, HERPUD1, HEY1, HIF1A, HIP1, HLA-A, HLF, HMGA1, HMGA2, HNF1A, HNRNPA2B1, HOOK3, HOXA11, HOXA13, HOXA9, HOXC11, HOXC13, HOXD11, HOXD13, HRAS, HSP90AA1, HSP90AB1, ID3, IDH1, IDH2, IGF2BP2, IGH, IGK, IGL, IKBKB, IKZF1, IL2, IL21R, IL6ST, IL7R, IRF4, IRS4, ISX, ITGAV, ITK, JAK1, JAK2, JAK3, JAZF1, JUN, KAT6A, KAT6B, KAT7, KCNJ5, KDM5A, KDM5C, KDM6A, KDR, KDSR, KEAP1, KIAA1549, KIF5B, KIT, KLF4, KLF6, KLK2, KMT2A, KMT2C, KMT2D, KNL1, KNSTRN, KRAS, KTN1, LARP4B, LASP1, LCK, LCP1, LEF1, LEPROTL1, LHFPL6, LIFR, LMNA, LMO1, LMO2, LPP, LRIG3, LRP1B, LSM14A, LYL1, LZTR1, MAF, MAFB, MALT1, MAML2, MAP2K1, MAP2K2, MAP2K4, MAP3K1, MAP3K13, MAPK1, MAX, MB21D2, MDM2, MDM4, MECOM, MED12, MEN1, MET, MGMT, MITF, MLF1, MLH1, MLLT1, MLLT10, MLLT11, MLLT3, MLLT6, MN1, MNX1, MPL, MRTFA, MSH2, MSH6, MSI2, MSN, MTCP1, MTOR, MUC1, MUC16, MUC4, MUTYH, MYB, MYC, MYCL, MYCN, MYD88, MYH11, MYH9, MYO5A, MYOD1, N4BP2, NAB2, NACA, NBEA, NBN, NCKIPSD, NCOA1, NCOA2, NCOA4, NCOR1, NCOR2, NDRG1, NF1, NF2, NFATC2, NFE2L2, NFIB, NFKB2, NFKBIE, NIN, NKX2-1, NONO, NOTCH1, NOTCH2, NPM1, NR4A3, NRAS, NRG1, NSD1, NSD2, NSD3, NT5C2, NTHL1, NTRK1, NTRK3, NUMA1, NUP214, NUP98, NUTM1, NUTM2A, NUTM2B, OLIG2, OMD, P2RY8, PABPC1, PAFAH1B2, PALB2, PATZ1, PAX3, PAX5, PAX7, PAX8, PBRM1, PBX1, PCBP1, PCM1, PDCD1LG2, PDE4DIP, PDGFB, PDGFRA, PDGFRB, PER1, PHF6, PHOX2B, PICALM, PIERCE2, PIK3CA, PIK3CB, PIK3R1, PIM1, PLAG1, PLCG1, PML, PMS1, PMS2, POLD1, POLE, POLG, POLQ, POT1, POU2AF1, POU5F1, PPARG, PPFIBP1, PPM1D, PPP2R1A, PPP6C, PRCC, PRDM1, PRDM16, PRDM2, PREX2, PRF1, PRKACA, PRKAR1A, PRKCB, PRPF40B, PRRX1, PSIP1, PTCH1, PTEN, PTK6, PTPN11, PTPN13, PTPN6, PTPRB, PTPRC, PTPRD, PTPRK, PTPRT, PWWP2A, QKI, RABEP1, RAC1, RAD17, RAD21, RAD51B, RAF1, RALGDS, RANBP2, RAP1GDS1, RARA, RB1, RBM10, RBM15, RECQL4, REL, RET, RFWD3, RGPD3, RGS7, RHOA, RHOH, RMI2, RNF213, RNF43, ROBO2, ROS1, RPL10, RPL22, RPL5, RPN1, RSPO2, RSPO3, RUNX1, RUNX1T1, S100A7, SALL4, SBDS, SDC4, SDHA, SDHAF2, SDHB, SDHC, SDHD, SET, SETBP1, SETD1B, SETD2, SF3B1, SFPQ, SFRP4, SGK1, SH2B3, SH3GL1, SHTN1, SIRPA, SIX1, SIX2, SKI, SLC34A2, SLC45A3, SMAD2, SMAD3, SMAD4, SMARCA4, SMARCB1, SMARCD1, SMARCE1, SMC1A, SMO, SND1, SNX29, SOCS1, SOX2, SOX21, SPECC1, SPEN, SPOP, SRC, SRGAP3, SRSF2, SRSF3, SS18, SS18L1, SSX1, SSX2, SSX4, STAG1, STAG2, STAT3, STAT5B, STAT6, STIL, STK11, STRN, SUFU, SUZ12, SYK, TAF15, TAL1, TAL2, TBL1XR1, TBX3, TCEA1, TCF12, TCF3, TCF7L2, TCL1A, TEC, TENT5C, TERT, TET1, TET2, TFE3, TFEB, TFG, TFPT, TFRC, TGFBR2, THRAP3, TLX1, TLX3, TMEM127, TMPRSS2, TNC, TNFAIP3, TNFRSF14, TNFRSF17, TOP1, TP53, TP63, TPM3, TPM4, TPR, TRA, TRAF7, TRB, TRD, TRIM24, TRIM27, TRIM33, TRIP11, TRRAP, TSC1, TSC2, TSHR, U2AF1, UBR5, USP44, USP6, USP8, VAV1, VHL, VTI1A, WAS, WDCP, WIF1, WNK2, WRN, WT1, WWTR1, XPA, XPC, XPO1, YWHAE, ZBTB16, ZCCHC8, ZEB1, ZFHX3, ZMYM2, ZMYM3, ZNF331, ZNF384, ZNF429, ZNF479, ZNF521, ZNRF3, ZRSR2

Column: 41598_2021_4015_MOESM7_ESM.xlsx-Bailey_et_al-Pancancer-official
Caption: listed by Bailey et al. undefined. and the CGC driver gene list (Supplementary Table **S6**)  Supplementary Table 6
Genes (164): ACVR1B, ACVR2A, AJUBA, AKT1, AMER1, APC, ARHGAP35, ARID1A, ARID2, ASXL1, ASXL2, ATF7IP, ATM, ATR, ATRX, ATXN3, AXIN1, B2M, BAP1, BCOR, BRAF, BRCA1, BRCA2, BRD7, CACNA1A, CASP8, CBFB, CCND1, CDH1, CDK12, CDK4, CDKN1A, CDKN1B, CDKN2A, CHD3, CHD4, CHD8, CHEK2, CIC, CNOT9, CREBBP, CTCF, CTNNB1, CTNND1, CUL1, CUL3, DAZAP1, DDX3X, DNMT3A, EEF1A1, EGFR, EIF1AX, ELF3, EP300, EPHA2, ERBB2, ERBB3, ERCC2, FAT1, FBXW7, FGFR2, FGFR3, FOXA1, FOXA2, FUBP1, GATA3, GNA11, GNAQ, GPS2, GRIN2D, GTF2I, H3-3A, H3-5, HLA-A, HLA-B, HRAS, IDH1, IDH2, INPPL1, IRF2, IRF6, JAK1, KANSL1, KDM5C, KDM6A, KEAP1, KIT, KLF5, KMT2A, KMT2B, KMT2C, KMT2D, KRAS, KRT222, LEMD2, MAP2K1, MAP2K4, MAP3K1, MAPK1, MGA, MTOR, MYC, NCOR1, NF1, NF2, NFE2L2, NIPBL, NOTCH1, NRAS, NSD1, PBRM1, PCBP1, PGR, PIK3CA, PIK3R1, PIK3R2, PLXNB2, POLQ, PPP2R1A, PSIP1, PTCH1, PTEN, PTMA, PTPN11, RAC1, RASA1, RB1, RBM10, RHOA, RNF111, RNF43, RPL22, RPL5, RUNX1, SCAF4, SETD2, SF1, SF3B1, SIN3A, SMAD2, SMAD4, SMARCA1, SMARCA4, SOS1, SOX17, SOX9, SPOP, STAG2, STK11, TBX3, TCF12, TGFBR2, THRAP3, TP53, TRAF3, TSC1, U2AF1, UNCX, USP9X, VHL, WT1, ZC3H12A, ZFP36L2, ZNF750

Column: 41598_2021_4015_MOESM7_ESM.xlsx-Bailey_et_al-Pancancer-rescued
Caption: listed by Bailey et al. undefined. and the CGC driver gene list (Supplementary Table **S6**)  Supplementary Table 6
Genes (35): ABL1, ALK, AR, ARAF, AXIN2, BCL2, CDKN2C, EGR3, EPHA3, ESR1, FGFR1, H1-2, HGF, IL7R, JAK2, JAK3, MACF1, MGMT, MLH1, MSH2, MSH3, NOTCH2, PAX5, PIK3CB, PIK3CG, PMS1, PMS2, POLE, PTPRC, RAF1, RARA, RHEB, SETBP1, TBL1XR1, TLR4

Column: 41598_2021_4015_MOESM7_ESM.xlsx-Comparison-TUSON
Caption: listed by Bailey et al. undefined. and the CGC driver gene list (Supplementary Table **S6**)  Supplementary Table 6
Genes (265): ABCB1, ABTB3, ACADS, ACVR1B, ACVR2A, AFDN, AFF4, AJUBA, AKT1, ALK, AMBRA1, AMER1, AMOT, ANKRD46, ANO3, AOAH, APC, AQP2, ARF4, ARHGAP35, ARHGAP5, ARID1A, ARID1B, ARID2, ASXL1, ASXL2, ATAD2, ATM, ATRX, AXIN1, B2M, BAP1, BAX, BCOR, BORCS8-MEF2B, BRAF, BRCA1, BRCA2, CAPRIN2, CARM1, CASP8, CBFB, CCAR1, CCDC88A, CDH1, CDK12, CDKN1A, CDKN1B, CDKN2A, CEBPA, CHD2, CHD4, CHD8, CIC, CNOT3, COL4A2, COL5A2, CPEB2, CREBBP, CSNK2A1, CTCF, CTDNEP1, CTNNB1, CTNND1, CYLD, DACH1, DCLK1, DDX3X, DENND6A, DKK2, DNER, DNMT3A, EEF1B2, EGFR, EIF2AK3, ELF3, EMG1, EP300, EPB41L4A, EPHA2, ERBB2, ERBB3, EXO5, EZH2, FANCM, FAS, FAT1, FBXW7, FGFR2, FLT3, FOXA1, FUBP1, GATA3, GGCT, GIGYF2, GNAS, GOT2, GPS2, GSE1, HDAC2, HERC1, HGF, HLA-A, HLA-B, HMCN1, HNF1A, HRAS, HS6ST1, ID3, IDH1, IDH2, IL32, INPPL1, INTS7, IWS1, JMJD1C, KANSL1, KCND3, KCNQ5, KDM5C, KDM6A, KEAP1, KMT2A, KMT2B, KMT2C, KMT2D, KRAS, KRT15, KRTAP4-11, LARP4B, LHFPL1, LIMCH1, LUC7L3, LUM, LZTR1, MAGI2, MAP2K1, MAP2K4, MAP3K1, MAPK1, MAX, MB21D2, MBD1, MBD6, MBOAT2, MED12, MED23, MEF2B, MEN1, MFAP5, MFGE8, MGA, MS4A8, MTFR1L, MTOR, MYC, MYCN, MYD88, MYO1B, MYO6, NAA25, NCOR1, NEK9, NF1, NF2, NFE2L2, NOTCH1, NOTCH2, NPM1, NRAS, NSD1, NSMCE1, NUP98, NUTM2F, PBRM1, PDE7B, PGM5, PHACTR4, PHF6, PIK3CA, PIK3R1, PLEKHA6, PNISR, PPP2R1A, PPP6C, PRKCI, PTCH1, PTEN, PTN, PTPN11, RAC1, RAD21, RASA1, RB1, RBBP6, RBM10, RBM26, RBMX, RERE, RGS12, RHOA, RIT1, RNF43, RPL22, RPL5, RRAS2, RUFY2, RUNX1, SETD2, SF3B1, SIN3A, SKAP2, SMAD2, SMAD4, SMARCA1, SMARCA4, SMARCB1, SOX21, SOX9, SPATA6, SPOP, SPRED1, STAG2, STK11, STX7, SULT1C4, TAF1, TBC1D10C, TBL1XR1, TBX18, TBX3, TCF12, TCF7L2, TET2, TGFBR2, THRAP3, THUMPD3, TMCO2, TNRC6B, TOR1A, TP53, TP53BP1, TRAF3, TRIM23, TRIM48, TRIP12, TUSC3, U2AF1, UBQLN2, USP28, USP9X, VHL, WDR33, WT1, ZC3H13, ZC3H18, ZFP36L1, ZFP36L2, ZMYM3, ZMYM4, ZNF117, ZNF292, ZNF318, ZNF799, ZNRF3

Column: 41598_2021_4015_MOESM7_ESM.xlsx-Comparison-20_20
Caption: listed by Bailey et al. undefined. and the CGC driver gene list (Supplementary Table **S6**)  Supplementary Table 6
Genes (137): AJUBA, AKT1, ALK, AMBRA1, AMOT, APC, ARHGAP35, ARID1A, ARID1B, ARID2, ARID4B, ATM, ATRX, B2M, BABAM2, BAP1, BCOR, BRAF, BRCA1, BRCA2, CASP8, CBFB, CCAR1, CDH1, CDK4, CDKN1A, CDKN1B, CDKN2A, CHD4, CHD8, CIC, COPS4, CREBBP, CTCF, CTNNB1, DDX3X, DDX5, DHX15, DIS3, DNM1L, DNMT3A, EGFR, EP300, EPHA2, ERBB2, ERBB3, FAT1, FBXW7, FGFR2, FGFR3, FUBP1, GIGYF2, GNPTAB, GPS2, HLA-A, HNRNPA1, HRAS, HSP90AB1, IDH1, IWS1, JAK1, JAK2, KANSL1, KAT8, KDM5C, KDM6A, KEAP1, KMT2A, KMT2B, KMT2C, KMT2D, KRAS, MAP2K1, MAP2K4, MAP3K1, MAPK1, MAX, MGA, MTOR, MYD88, MYO1B, NAA15, NCOR1, NF1, NF2, NFE2L2, NOTCH1, NRAS, NSD1, PBRM1, PIK3CA, PIK3R1, POLA2, PPP2R1A, PRPF40A, PSIP1, PTEN, PTPN11, RAC1, RASA1, RB1, RBM10, RHEB, RHOA, RNF111, RNF43, RPL11, RPL5, RUNX1, SENP3, SETD2, SF3B1, SMAD3, SMAD4, SMARCA4, SMARCB1, SOS1, SOX9, SPOP, STAG2, STK11, TARDBP, TGFBR2, TNRC6B, TP53, TRAF3, TRIP12, TTR, U2AF1, UBE2D3, USP28, USP9X, VHL, VPS33B, WAC, XPO1, ZC3H13

Column: 41598_2021_4015_MOESM7_ESM.xlsx-Comparison-DriverNet
Caption: listed by Bailey et al. undefined. and the CGC driver gene list (Supplementary Table **S6**)  Supplementary Table 6
Genes (471): AASS, ACACA, ACACB, ACADM, ACOX1, ACSS1, ACTN2, ADA, ADCY1, ADCY2, ADCY3, ADCY5, ADCY7, ADCY8, ADCY9, ADH1B, ADK, ADRA1A, ADRB3, AGTR2, AHCYL1, AHCYL2, AKR1B1, AKT1, AKT2, AKT3, ALDH1A1, ALDH1A3, ALDH5A1, ALG1, ALG10, ALG12, ALG5, ALG8, ALPL, AMD1, AMPD1, AMPD2, AOX1, AP1G1, AP1S2, AP2A1, ARHGAP6, ARHGEF6, ARRB1, ASAH1, ASNS, ATIC, ATM, ATP5F1E, ATP5PO, ATP6AP1, ATP6V0B, ATXN3L, B3GALT2, B3GAT2, BAG4, BCAT1, BCO1, BCR, BDKRB1, BDKRB2, BLK, BMP7, BRAF, BRCA1, BRCA2, BRF2, CACNA1C, CACNA1D, CACNB1, CAD, CAT, CBL, CCAR1, CCND1, CCNE1, CCT6A, CD19, CD40LG, CD8A, CDH1, CDK4, CDKN1B, CDKN2A, CDKN2B, CENPC, CHRM2, CHRM5, CHSY3, CKMT1A, CLCA1, CLNS1A, CLTC, CLTCL1, CNGA3, CNGB1, CNOT7, COL1A2, COL5A3, COX11, COX4I1, COX5B, COX6B2, COX7B, CPS1, CREBBP, CRK, CRYL1, CS, CSF3, CSH1, CSNK2A1, CTNNA2, CTNNA3, CTNNB1, CYFIP1, CYP11B1, CYP21A2, CYP27B1, CYP2A6, CYP2C19, CYP8B1, DCT, DDIT3, DGKB, DGKI, DHFR, DHODH, DHX38, DNAJC3, DNMT3B, DOCK1, DPM1, DPM2, DPYD, DRD1, EBP, EGFR, EHHADH, EIF2S1, EIF4EBP1, ELK1, ENPP3, EP300, EPHX2, ERBB2, ERBB3, ETV1, F2, F2R, FADD, FGF19, FGFR1, FLAD1, FUT8, G6PD, GAB2, GABRA6, GAD1, GALC, GALNT13, GALNT18, GALNTL6, GCNT2, GCNT4, GFPT2, GK, GK2, GLDC, GNAS, GNRHR, GOT2, GPI, GRB2, GRB7, GRIA2, GRIN2A, GRIN2B, GRK3, GRM1, GRM5, GSN, GSR, GSS, GSTT1, GTF2E2, GTF2F2, HAO2, HEXA, HEXB, HK3, HLA-E, HLA-G, HLCS, HMGCS1, HMGCS2, HNRNPA1, HRH4, HSD11B1, HSD17B4, HSP90AA1, HSPA8, HTR2A, HTR2C, IDH1, IDH2, IDH3B, IDO2, IFNA1, IFNG, IGF1R, IKBKB, IMPA1, INPP5B, INSR, IQSEC2, ITGA3, ITGA4, ITGAV, ITGB3, ITPKB, ITPR1, ITPR2, ITPR3, JAK1, JAK2, KIT, KLHL9, KRAS, L1CAM, LAMA1, LAMA2, LAMA3, LCLAT1, LCT, LHCGR, LPL, LRP6, LSM1, MAN1A1, MAN2A2, MAOB, MAP2K4, MAP3K1, MAP3K10, MAPK11, MAPK9, MC2R, MDM2, MEF2A, MET, MGAM, MGAT1, MGAT5, MGAT5B, MMP1, MTAP, MTHFD2L, MTMR1, MYC, MYH3, MYH4, NARS2, NCBP2, NCOR1, NDUFA1, NDUFA10, NDUFB7, NDUFC2, NDUFS1, NDUFS2, NDUFV3, NF1, NFATC1, NFATC2, NFKB1, NGFR, NLK, NMBR, NNMT, NOS1, NOS2, NOS3, NPFFR2, NR3C1, NR4A1, NRAS, NSD3, NT5C1A, NT5C3A, NT5E, NUP107, NUP205, NUP43, NUP98, OCRL, OLAH, OR12D3, OR13C5, OR1E2, OR1M1, OR2A12, OR2AT4, OR2C3, OR2M2, OR4F21, OR4X1, OR56A1, OR5D16, OR5V1, OR8G1, OR8U1, OS9, P2RY10, P2RY2, PAFAH2, PAH, PAK1, PANK1, PAPSS1, PAPSS2, PARD3, PCK1, PCM1, PDE1C, PDGFC, PDGFRA, PFDN4, PGLS, PGM1, PGM2, PHPT1, PI4KB, PIGA, PIGL, PIK3C2B, PIK3C2G, PIK3CA, PIK3CB, PIK3CG, PIK3R1, PIP5K1A, PKM, PLA2G2C, PLA2G2E, PLCB1, PLCB2, PLCB3, PLCD4, PLCG2, PLD1, PLPP3, PNLIPRP3, PNMT, PNP, POLD3, POLE, POLR1A, POLR2A, POLR2B, POLR2H, POLR2K, POLR3D, POLR3F, POLR3H, POLR3K, PPP1R1B, PPP2CB, PPP2R1A, PPP2R5D, PPP3CC, PPT1, PRKACB, PRKACG, PRKCA, PRKCB, PRKCE, PRKCG, PRKCQ, PRKCZ, PRKDC, PRKG1, PRKN, PRKX, PRLR, PRODH2, PRPS1L1, PRPS2, PSD3, PSMC3, PSMD13, PSMD3, PSPH, PTDSS1, PTEN, PTK2, PTK2B, PTPRK, PXN, RAC2, RAP1B, RB1, RBMX, RDH8, RELN, RET, RHOA, RHOBTB2, ROCK2, RPA4, RPL10, RPL19, RPN1, RPS6KB1, RRM1, RRM2, RRM2B, RYR2, SAT1, SEC61G, SI, SIAH1, SMAD2, SMAD4, SNRPB, SNRPD2, SNRPE, SOS1, SPTAN1, ST3GAL2, ST3GAL3, ST6GALNAC3, ST8SIA1, STAG2, STAR, SUCLA2, SUPT5H, TAF1, TAF4B, TCAP, TDO2, THBS1, THRA, TKT, TNF, TNFRSF10B, TP53, TPH2, TPO, TRA, TRIT1, TSHR, TTN, TUBB3, TUBB4B, TUSC3, TYMS, TYRP1, UAP1, UBE3A, UGT1A7, UGT1A9, UGT2B28, UNC5D, UQCRC2, UXS1, VAV2, WNT2B, XYLT1, YWHAE

Column: 41598_2021_4015_MOESM7_ESM.xlsx-Comparison-cTaG-predicted
Caption: listed by Bailey et al. undefined. and the CGC driver gene list (Supplementary Table **S6**)  Supplementary Table 6
Genes (91): ADAMTSL4, ADNP, AFDN, AMER1, ARHGAP35, ARID1A, ARID1B, ASTE1, ASXL2, ATRX, BCL9L, BCORL1, BMPR2, BRCA2, BTBD7, CCDC178, CDKN2A, CNTN6, COBLL1, CTNND1, EIF2AK1, ESRP1, FAM111B, FAT1, FBXW7, GCC2, GON4L, GRIK2, HDAC2, HLA-A, IWS1, KANSL1, KDM5C, KDM6A, KMT2B, KMT2C, KMT2D, LARP1, LARP4B, MAP2K4, MAP3K1, MBD6, MED23, MGA, MIDEAS, MIS18BP1, NCOR1, NF1, NFATC4, NXF1, PBRM1, PDS5B, PHF14, PKD1L2, PTCH1, RASA1, RB1, RBM6, RMND5B, RNF111, ROBO2, RPS6KA3, RTKN2, SCAF4, SCLT1, SETD2, SIN3A, SLC22A9, SRGAP3, STAG2, STAU2, SYCP2, TCF7L2, TET2, TNRC6B, TOPAZ1, TP53, TRIM17, TTK, USP28, USP35, USP43, WAC, WT1, XYLT2, YTHDC2, ZC3H13, ZC3H18, ZFPM1, ZNF292, ZNF750

Column: 41598_2021_4015_MOESM7_ESM.xlsx-ExcludedGenes-List_of_genes_excluded_from_analysis_as_they_were_used_in_training_the_model
Caption: listed by Bailey et al. undefined. and the CGC driver gene list (Supplementary Table **S6**)  Supplementary Table 6
Genes (213): ACVR1, ACVR2A, AKT1, AKT2, AMER1, APC, AR, ARID1B, ARID2, ASXL1, ATM, ATP2B3, ATR, ATRX, AXIN1, AXIN2, B2M, BAP1, BLM, BRCA1, BRCA2, BRIP1, BUB1B, CACNA1D, CALR, CARD11, CASP8, CBLB, CCNE1, CD79A, CD79B, CDC73, CDH1, CDK12, CDK4, CDKN1B, CDKN2A, CDKN2C, CEBPA, CHD4, CHEK2, CNOT3, CSF3R, CTCF, CXCR4, CYLD, DDR2, DDX3X, DICER1, DNM2, DNMT3A, DROSHA, EGFR, ERBB3, ERCC2, ERCC3, ERCC4, ERCC5, ETNK1, EXT2, FANCA, FANCC, FANCD2, FANCE, FANCF, FANCG, FAS, FAT1, FAT4, FBXO11, FBXW7, FGFR4, FH, FLCN, FLT3, FLT4, FOXA1, FUBP1, GATA2, GNA11, GNAQ, GNAS, GRIN2A, H3-3A, H3-3B, H3C2, HIF1A, HNF1A, HRAS, IDH1, IDH2, IKBKB, IL6ST, IL7R, JAK3, JUN, KCNJ5, KDM5C, KDR, KEAP1, KIT, KLF6, KMT2C, KRAS, LRP1B, LZTR1, MAP2K1, MAP2K2, MAPK1, MAX, MDM2, MDM4, MED12, MEN1, MET, MITF, MLH1, MPL, MSH2, MSH6, MTOR, MUTYH, MYCL, MYCN, MYD88, MYOD1, NBN, NCOR1, NCOR2, NF2, NFKBIE, NRAS, NT5C2, PALB2, PBRM1, PHF6, PHOX2B, PIK3CA, PIK3R1, PMS2, POLE, POT1, PPM1D, PPP2R1A, PPP6C, PRDM1, PREX2, PRF1, PRKACA, PTCH1, PTEN, PTPN11, PTPN13, PTPRB, PTPRC, PTPRT, RAC1, RB1, RBM10, REL, RNF43, RPL10, RPL5, SALL4, SBDS, SDHA, SDHAF2, SDHB, SDHC, SDHD, SETD2, SF3B1, SFRP4, SH2B3, SMAD2, SMAD3, SMAD4, SMARCA4, SMARCB1, SMARCD1, SMO, SOCS1, SOX2, SPEN, SPOP, SRC, SRSF2, STAG2, STAT3, STK11, SUFU, TENT5C, TET2, TGFBR2, TMEM127, TNFAIP3, TNFRSF14, TRAF7, TRRAP, TSC1, TSC2, TSHR, U2AF1, UBR5, USP8, VHL, WAS, WRN, XPA, XPC, XPO1, ZFHX3, ZRSR2
